Source: Rummagene, which extracts columns of genes from supplementary tables. Genes are given as human symbols even where the study used another organism, and not in the table's order.

Genes (43): MUC5AC, DHCR24, CTNNA1, HADH, UGT8, PIGF, CYP2J2, CDS1, FCGBP, MAEA, SLC27A2, ECH1, CCL2, LOC102724197, GGT1, COL16A1, HSD17B4, GMDS, LOXL2, LAMA4, GGTLC2, VWF, TSPAN1, FABP1, LGALS4, GSR, PCCB, HMGCR, ACADSB, TNFAIP6, CLDN7, ACAA2, AGPAT2, PCCA, VCAM1, RARRES2, DGAT1, PECAM1, FDFT1, TNC, CIB1, ITGA6, HSD17B2
Column: v1.xml-Table_2-Symbol

Paper: PMC2566790
